Source: Rummagene, which extracts columns of genes from supplementary tables. Genes are given as human symbols even where the study used another organism, and not in the table's order.

Genes (8): GMDS, GPATCH1, GPIHBP1, GPAT3, GNG2, GPR155, GPD2, GPC5
Column: ab-22-0432-Supplementary-Table-10.pdf-53-GMDS
Caption: 2,563 selective regions identified for HZ (Fst>0.16, θπ>1.95), ZK (Fst>0.29, θπ>2.10), GY (Fst>0.14, θπ>1.81) (**Supplementary Table S10**)

Genes (9): GRHPR, GPR174, GPT2, GRB10, GRK3, GRHL2, GRIK2, GRIN2A, GRID2
Column: ab-22-0432-Supplementary-Table-10.pdf-54-GPR155
Caption: 2,563 selective regions identified for HZ (Fst>0.16, θπ>1.95), ZK (Fst>0.29, θπ>2.10), GY (Fst>0.14, θπ>1.81) (**Supplementary Table S10**)

Genes (11): GPSM2, GRIK1, GTF2A1, GTF2A1L, GRHL2, GREB1, GRIA3, GRIA4, GRK3, GRIP1, GRIK3
Column: ab-22-0432-Supplementary-Table-10.pdf-55-GPSM2
Caption: 2,563 selective regions identified for HZ (Fst>0.16, θπ>1.95), ZK (Fst>0.29, θπ>2.10), GY (Fst>0.14, θπ>1.81) (**Supplementary Table S10**)

Genes (10): HCLS1, HAND1, GXYLT1, HDAC2, GTPBP4, GSS, HELZ, HDAC9, GUCY1A1, HCN1
Column: ab-22-0432-Supplementary-Table-10.pdf-55-GSS
Caption: 2,563 selective regions identified for HZ (Fst>0.16, θπ>1.95), ZK (Fst>0.29, θπ>2.10), GY (Fst>0.14, θπ>1.81) (**Supplementary Table S10**)

Genes (14): IL34, IGF2BP1, HS6ST3, HS3ST1, IDE, HS1BP3, IL1RN, IL36R, IL19, IGBP1, INO80, HS2ST1, HSD17B2, IKZF2
Column: ab-22-0432-Supplementary-Table-10.pdf-57-HS1BP3
Caption: 2,563 selective regions identified for HZ (Fst>0.16, θπ>1.95), ZK (Fst>0.29, θπ>2.10), GY (Fst>0.14, θπ>1.81) (**Supplementary Table S10**)

Genes (9): IRS4, ITM2A, INTS13, INO80, DRC11, ITLN1, INPP4B, ITPK1, IPO8
Column: ab-22-0432-Supplementary-Table-10.pdf-58-INO80
Caption: 2,563 selective regions identified for HZ (Fst>0.16, θπ>1.95), ZK (Fst>0.29, θπ>2.10), GY (Fst>0.14, θπ>1.81) (**Supplementary Table S10**)

Genes (10): IMPG1, IQGAP2, INTS6L, INVS, IRAK2, INHBB, INTS9, ING3, IL36R, IMPG2
Column: ab-22-0432-Supplementary-Table-10.pdf-59-IGFBP4
Caption: 2,563 selective regions identified for HZ (Fst>0.16, θπ>1.95), ZK (Fst>0.29, θπ>2.10), GY (Fst>0.14, θπ>1.81) (**Supplementary Table S10**)

Genes (10): KIDINS220, KIAA1549L, KDM6A, KCMF1, KCNB2, KCNIP4, KCNK13, KCND2, KHDRBS3, KCNA2
Column: ab-22-0432-Supplementary-Table-10.pdf-59-KCMF1
Caption: 2,563 selective regions identified for HZ (Fst>0.16, θπ>1.95), ZK (Fst>0.29, θπ>2.10), GY (Fst>0.14, θπ>1.81) (**Supplementary Table S10**)

Genes (10): L3HYPDH, L3MBTL3, LAMA2, LGR5, LHFPL1, KIF5B, LEKR1, KLF10, LDLRAP1, LCP1
Column: ab-22-0432-Supplementary-Table-10.pdf-60-KIF5B
Caption: 2,563 selective regions identified for HZ (Fst>0.16, θπ>1.95), ZK (Fst>0.29, θπ>2.10), GY (Fst>0.14, θπ>1.81) (**Supplementary Table S10**)

Genes (8): KCNK3, KCNIP4, KLHDC7A, KCNH8, KCNK13, KIAA1614, KCNK2, KLHL1
Column: ab-22-0432-Supplementary-Table-10.pdf-62-KCNE4
Caption: 2,563 selective regions identified for HZ (Fst>0.16, θπ>1.95), ZK (Fst>0.29, θπ>2.10), GY (Fst>0.14, θπ>1.81) (**Supplementary Table S10**)

Genes (8): KLHL25, KLHL26, LAMA3, KRT1, KRT80, KLRG2, KLHL1, L3MBTL3
Column: ab-22-0432-Supplementary-Table-10.pdf-63-KLHL1
Caption: 2,563 selective regions identified for HZ (Fst>0.16, θπ>1.95), ZK (Fst>0.29, θπ>2.10), GY (Fst>0.14, θπ>1.81) (**Supplementary Table S10**)

Genes (7): LCORL, LHFPL2, LEPR, LHX4, LAMB4, LDLRAD2, LAMC1
Column: ab-22-0432-Supplementary-Table-10.pdf-64-LAMA3
Caption: 2,563 selective regions identified for HZ (Fst>0.16, θπ>1.95), ZK (Fst>0.29, θπ>2.10), GY (Fst>0.14, θπ>1.81) (**Supplementary Table S10**)

Genes (10): LONP2, LRP1B, LPAR4, LRIG1, LRRN1, LRCH1, LPCAT1, LONRF3, LRRIQ1, LRP6
Column: ab-22-0432-Supplementary-Table-10.pdf-70-LONP2
Caption: 2,563 selective regions identified for HZ (Fst>0.16, θπ>1.95), ZK (Fst>0.29, θπ>2.10), GY (Fst>0.14, θπ>1.81) (**Supplementary Table S10**)

Genes (11): MACROD2, MERTK, MBLAC1, MAP2K4, MATN2, MGRN1, MDFIC, MAGI1, MECOM, MANEA, LRRN1
Column: ab-22-0432-Supplementary-Table-10.pdf-71-LRRN1
Caption: 2,563 selective regions identified for HZ (Fst>0.16, θπ>1.95), ZK (Fst>0.29, θπ>2.10), GY (Fst>0.14, θπ>1.81) (**Supplementary Table S10**)

Genes (11): MSI1, MPPED1, MNS1, MMGT1, MORF4L2, MGST2, MIA3, MINDY4, MRTFB, MOCS2, MKS1
Column: ab-22-0432-Supplementary-Table-10.pdf-72-MGST2
Caption: 2,563 selective regions identified for HZ (Fst>0.16, θπ>1.95), ZK (Fst>0.29, θπ>2.10), GY (Fst>0.14, θπ>1.81) (**Supplementary Table S10**)

Genes (12): MYO16, NBDY, MYOD1, MYO5A, MYH7B, MYO10, MTERF1, MTMR7, MYO5B, NACC2, MYO1E, MYLK3
Column: ab-22-0432-Supplementary-Table-10.pdf-73-MTERF1
Caption: 2,563 selective regions identified for HZ (Fst>0.16, θπ>1.95), ZK (Fst>0.29, θπ>2.10), GY (Fst>0.14, θπ>1.81) (**Supplementary Table S10**)

Genes (11): NOTCH2, NEK7, NELL2, NCOA2, NLN, NRXN1, NEMF, NIN, NDC80, NCAM2, NCKAP1
Column: ab-22-0432-Supplementary-Table-10.pdf-74-NBDY
Caption: 2,563 selective regions identified for HZ (Fst>0.16, θπ>1.95), ZK (Fst>0.29, θπ>2.10), GY (Fst>0.14, θπ>1.81) (**Supplementary Table S10**)

Genes (9): NRXN3, NT5DC4, NTRK3, NSMCE3, NUDCD3, NTN4, NRXN1, OCLN, NTNG1
Column: ab-22-0432-Supplementary-Table-10.pdf-75-NRXN1
Caption: 2,563 selective regions identified for HZ (Fst>0.16, θπ>1.95), ZK (Fst>0.29, θπ>2.10), GY (Fst>0.14, θπ>1.81) (**Supplementary Table S10**)

Genes (5): OSBPL7, OSBPL10, OSBPL8, OCLN, OGDH
Column: ab-22-0432-Supplementary-Table-10.pdf-76-OCLN
Caption: 2,563 selective regions identified for HZ (Fst>0.16, θπ>1.95), ZK (Fst>0.29, θπ>2.10), GY (Fst>0.14, θπ>1.81) (**Supplementary Table S10**)

Genes (12): OXNAD1, PABPC5, PAK1, PABIR2, PARD3B, PAX2, PBX3, ASAP2, PAK4, P2RY10, PBXIP1, PACS1
Column: ab-22-0432-Supplementary-Table-10.pdf-77-OXNAD1
Caption: 2,563 selective regions identified for HZ (Fst>0.16, θπ>1.95), ZK (Fst>0.29, θπ>2.10), GY (Fst>0.14, θπ>1.81) (**Supplementary Table S10**)

Genes (7): PCDH15, PDE4D, PDGFD, PEX13, PCDH9, PDIA6, PCCB
Column: ab-22-0432-Supplementary-Table-10.pdf-78-PCCB
Caption: 2,563 selective regions identified for HZ (Fst>0.16, θπ>1.95), ZK (Fst>0.29, θπ>2.10), GY (Fst>0.14, θπ>1.81) (**Supplementary Table S10**)

Genes (8): PHETA1, PEX13, PHKA1, PGM5, PGS1, PEX7, PHKB, PGAP1
Column: ab-22-0432-Supplementary-Table-10.pdf-79-PEX13
Caption: 2,563 selective regions identified for HZ (Fst>0.16, θπ>1.95), ZK (Fst>0.29, θπ>2.10), GY (Fst>0.14, θπ>1.81) (**Supplementary Table S10**)

Genes (9): PISD, PHKB, PIR, PIWIL1, PID1, PICALM, PIK3CB, PIK3C2G, PIAS2
Column: ab-22-0432-Supplementary-Table-10.pdf-80-PHKB
Caption: 2,563 selective regions identified for HZ (Fst>0.16, θπ>1.95), ZK (Fst>0.29, θπ>2.10), GY (Fst>0.14, θπ>1.81) (**Supplementary Table S10**)

Genes (7): NODAL, NNT, NKAIN2, NLRC3, NOTCH2, NLGN4X, NOL11
Column: ab-22-0432-Supplementary-Table-10.pdf-81-NKAIN2
Caption: 2,563 selective regions identified for HZ (Fst>0.16, θπ>1.95), ZK (Fst>0.29, θπ>2.10), GY (Fst>0.14, θπ>1.81) (**Supplementary Table S10**)

Genes (10): PMVK, PKDCC, POLR3B, POC1A, POC1B, PKD1L3, PMFBP1, PLCXD3, PLEKHA5, PLXDC2
Column: ab-22-0432-Supplementary-Table-10.pdf-81-PKD1L3
Caption: 2,563 selective regions identified for HZ (Fst>0.16, θπ>1.95), ZK (Fst>0.29, θπ>2.10), GY (Fst>0.14, θπ>1.81) (**Supplementary Table S10**)

Genes (11): PRIM2, PPCDC, POM121L2, PPL, POLR3G, PPFIBP2, PPP1R3A, PPARGC1A, PRICKLE2, PRDM6, PPM1K
Column: ab-22-0432-Supplementary-Table-10.pdf-82-POLR3B
Caption: 2,563 selective regions identified for HZ (Fst>0.16, θπ>1.95), ZK (Fst>0.29, θπ>2.10), GY (Fst>0.14, θπ>1.81) (**Supplementary Table S10**)

Genes (12): PSEN2, PTH, PRPF19, PTGS2, PTPRD, PRRC1, PTPN13, PTGER3, PSD3, PRKN, PTGDR2, PTCH1
Column: ab-22-0432-Supplementary-Table-10.pdf-83-PRKN
Caption: 2,563 selective regions identified for HZ (Fst>0.16, θπ>1.95), ZK (Fst>0.29, θπ>2.10), GY (Fst>0.14, θπ>1.81) (**Supplementary Table S10**)

Genes (9): RASL11A, RALYL, PURB, RALGPS1, PXYLP1, RAB8B, RAPGEF6, PURG, PTPRN2
Column: ab-22-0432-Supplementary-Table-10.pdf-85-PTPRM
Caption: 2,563 selective regions identified for HZ (Fst>0.16, θπ>1.95), ZK (Fst>0.29, θπ>2.10), GY (Fst>0.14, θπ>1.81) (**Supplementary Table S10**)

Genes (5): PGM5, PDGFD, PDZK1IP1, PDSS2, PHACTR2
Column: ab-22-0432-Supplementary-Table-10.pdf-86-PDGFD
Caption: 2,563 selective regions identified for HZ (Fst>0.16, θπ>1.95), ZK (Fst>0.29, θπ>2.10), GY (Fst>0.14, θπ>1.81) (**Supplementary Table S10**)

Genes (12): RFX4, RNF144A, RBP2, RNF213, RBFOX3, RNF34, RBFOX1, RIPPLY1, RCAN2, RGL1, RERE, RBM10
Column: ab-22-0432-Supplementary-Table-10.pdf-86-RBFOX1
Caption: 2,563 selective regions identified for HZ (Fst>0.16, θπ>1.95), ZK (Fst>0.29, θπ>2.10), GY (Fst>0.14, θπ>1.81) (**Supplementary Table S10**)

Genes (8): RRP1, RPP25, ROR2, RORA, RSU1, RPL3, RRAS2, ROBO1
Column: ab-22-0432-Supplementary-Table-10.pdf-87-RNF34
Caption: 2,563 selective regions identified for HZ (Fst>0.16, θπ>1.95), ZK (Fst>0.29, θπ>2.10), GY (Fst>0.14, θπ>1.81) (**Supplementary Table S10**)

Genes (14): SCAPER, SCFD2, SART1, SCGN, SEC24B, SCAMP1, SCAMP2, SASH1, SDCCAG8, SCMH1, SAP30L, SAMSN1, SANBR, SEL1L
Column: ab-22-0432-Supplementary-Table-10.pdf-88-RTN1
Caption: 2,563 selective regions identified for HZ (Fst>0.16, θπ>1.95), ZK (Fst>0.29, θπ>2.10), GY (Fst>0.14, θπ>1.81) (**Supplementary Table S10**)

Genes (9): SERTM1, SEPTIN6, SEL1L, SEMA6D, SEMA3F, SEMA3A, SEMA5A, SGCD, SFI1
Column: ab-22-0432-Supplementary-Table-10.pdf-89-SEL1L
Caption: 2,563 selective regions identified for HZ (Fst>0.16, θπ>1.95), ZK (Fst>0.29, θπ>2.10), GY (Fst>0.14, θπ>1.81) (**Supplementary Table S10**)

Genes (9): PRSS36, PRKG2, PRSS38, PRRG3, PRMT2, PRTFDC1, PRKD1, PRKN, PRKG1
Column: ab-22-0432-Supplementary-Table-10.pdf-90-PRKD1
Caption: 2,563 selective regions identified for HZ (Fst>0.16, θπ>1.95), ZK (Fst>0.29, θπ>2.10), GY (Fst>0.14, θπ>1.81) (**Supplementary Table S10**)

Genes (12): SGK1, SKAP1, SGK2, SIL1, SLC14A1, SLC14A2, SIAH3, SHISA6, SLAIN1, SGCD, SH3TC2, SH2D3C
Column: ab-22-0432-Supplementary-Table-10.pdf-90-SGCD
Caption: 2,563 selective regions identified for HZ (Fst>0.16, θπ>1.95), ZK (Fst>0.29, θπ>2.10), GY (Fst>0.14, θπ>1.81) (**Supplementary Table S10**)

Genes (6): PTPN11, PTPRD, PTPRG, PTK2, PTPRN2, PSMA1
Column: ab-22-0432-Supplementary-Table-10.pdf-91-PRTFDC1
Caption: 2,563 selective regions identified for HZ (Fst>0.16, θπ>1.95), ZK (Fst>0.29, θπ>2.10), GY (Fst>0.14, θπ>1.81) (**Supplementary Table S10**)

Genes (19): SLC35E3, SLC25A20, SMARCA2, SMPDL3A, SMARCAD1, SLC22A23, SLC24A1, SMARCA1, SLC35A3, SLC28A3, SLC35C1, SMAD6, SMPX, SLC44A5, SLC1A7, SLC35A1, SLC15A5, SLC9A7, SLC35F1
Column: ab-22-0432-Supplementary-Table-10.pdf-91-SLC15A5
Caption: 2,563 selective regions identified for HZ (Fst>0.16, θπ>1.95), ZK (Fst>0.29, θπ>2.10), GY (Fst>0.14, θπ>1.81) (**Supplementary Table S10**)

Genes (11): SNX14, SOHLH2, SNAI2, SOCS3, SORCS1, SORCS2, SND1, SMTN, SNX1, SNTG1, SNX25
Column: ab-22-0432-Supplementary-Table-10.pdf-92-SMTN
Caption: 2,563 selective regions identified for HZ (Fst>0.16, θπ>1.95), ZK (Fst>0.29, θπ>2.10), GY (Fst>0.14, θπ>1.81) (**Supplementary Table S10**)

Genes (11): SPTA1, SOX11, SSH1, SOX6, SPON1, SOX1, SS18L1, SPIRE2, SPATA6L, SPDL1, SOX9
Column: ab-22-0432-Supplementary-Table-10.pdf-93-SOX1
Caption: 2,563 selective regions identified for HZ (Fst>0.16, θπ>1.95), ZK (Fst>0.29, θπ>2.10), GY (Fst>0.14, θπ>1.81) (**Supplementary Table S10**)

Genes (9): RIOK3, RIPOR1, RECK, RERE, RHAG, RIMS2, RELN, RGS2, RHBDF2
Column: ab-22-0432-Supplementary-Table-10.pdf-94-RECK
Caption: 2,563 selective regions identified for HZ (Fst>0.16, θπ>1.95), ZK (Fst>0.29, θπ>2.10), GY (Fst>0.14, θπ>1.81) (**Supplementary Table S10**)

Genes (5): ST3GAL5, SSH1, STAG1, ST3GAL1, ST18
Column: ab-22-0432-Supplementary-Table-10.pdf-94-SSH1
Caption: 2,563 selective regions identified for HZ (Fst>0.16, θπ>1.95), ZK (Fst>0.29, θπ>2.10), GY (Fst>0.14, θπ>1.81) (**Supplementary Table S10**)

Genes (12): STK39, STXBP4, STX2, STAG1, STK3, SUCO, STX17, STK33, STAT3, STX6, STK32B, STON2
Column: ab-22-0432-Supplementary-Table-10.pdf-97-STAG1
Caption: 2,563 selective regions identified for HZ (Fst>0.16, θπ>1.95), ZK (Fst>0.29, θπ>2.10), GY (Fst>0.14, θπ>1.81) (**Supplementary Table S10**)

Genes (9): SUV39H1, SUPT3H, SYNPR, SULT4A1, SYNE2, SUPT20H, SUGCT, SYNE1, SYNPO2
Column: ab-22-0432-Supplementary-Table-10.pdf-98-SUGCT
Caption: 2,563 selective regions identified for HZ (Fst>0.16, θπ>1.95), ZK (Fst>0.29, θπ>2.10), GY (Fst>0.14, θπ>1.81) (**Supplementary Table S10**)

Genes (12): SLC4A4, SLC35A1, SLC6A20, SLC9A8, SLC25A29, SLC30A5, SLC5A7, SLC9A7, SLC25A21, SLC39A11, SMARCC1, SLIT2
Column: ab-22-0432-Supplementary-Table-10.pdf-99-SLC25A21
Caption: 2,563 selective regions identified for HZ (Fst>0.16, θπ>1.95), ZK (Fst>0.29, θπ>2.10), GY (Fst>0.14, θπ>1.81) (**Supplementary Table S10**)

Genes (6): TANK, TBC1D1, SYTL5, TAAR8, TAFA1, SYS1
Column: ab-22-0432-Supplementary-Table-10.pdf-99-SYNPR
Caption: 2,563 selective regions identified for HZ (Fst>0.16, θπ>1.95), ZK (Fst>0.29, θπ>2.10), GY (Fst>0.14, θπ>1.81) (**Supplementary Table S10**)

Genes (7): SNTB1, SORCS3, SNAI1, SMARCC1, SNX29, SNX19, SNX6
Column: ab-22-0432-Supplementary-Table-10.pdf-100-SMARCC1
Caption: 2,563 selective regions identified for HZ (Fst>0.16, θπ>1.95), ZK (Fst>0.29, θπ>2.10), GY (Fst>0.14, θπ>1.81) (**Supplementary Table S10**)

Genes (11): TEX15, TENM3, TCF20, TDRD10, TBC1D8B, TF, TEC, TBC1D1, TGFBR1, TECRL, TENT5C
Column: ab-22-0432-Supplementary-Table-10.pdf-100-TBC1D1
Caption: 2,563 selective regions identified for HZ (Fst>0.16, θπ>1.95), ZK (Fst>0.29, θπ>2.10), GY (Fst>0.14, θπ>1.81) (**Supplementary Table S10**)

Genes (11): TMED8, TMEM108, TMEM38A, TMTC2, TM4SF4, TGFBR1, SLC35D4, TMLHE, TMEM35A, CNOT12, TLK1
Column: ab-22-0432-Supplementary-Table-10.pdf-101-TGFBR1
Caption: 2,563 selective regions identified for HZ (Fst>0.16, θπ>1.95), ZK (Fst>0.29, θπ>2.10), GY (Fst>0.14, θπ>1.81) (**Supplementary Table S10**)

Genes (9): CNOT12, TRIM66, TRAF2, TRIM58, TRIM71, TSGA10, TRIM67, TNS3, TRPC5
Column: ab-22-0432-Supplementary-Table-10.pdf-102-TNKS1BP1
Caption: 2,563 selective regions identified for HZ (Fst>0.16, θπ>1.95), ZK (Fst>0.29, θπ>2.10), GY (Fst>0.14, θπ>1.81) (**Supplementary Table S10**)

Genes (10): SPESP1, SSBP3, SRC, SPAST, SPIDR, SPICE1, SRPK2, SPOCK1, SRFBP1, SPDL1
Column: ab-22-0432-Supplementary-Table-10.pdf-103-SPAST
Caption: 2,563 selective regions identified for HZ (Fst>0.16, θπ>1.95), ZK (Fst>0.29, θπ>2.10), GY (Fst>0.14, θπ>1.81) (**Supplementary Table S10**)

Genes (12): TSGA10, UMODL1, UNC13C, TYK2, UBR5, UMAD1, TTBK1, TXK, UGT2B7, UBE2E1, ULK2, UGGT1
Column: ab-22-0432-Supplementary-Table-10.pdf-103-TSGA10
Caption: 2,563 selective regions identified for HZ (Fst>0.16, θπ>1.95), ZK (Fst>0.29, θπ>2.10), GY (Fst>0.14, θπ>1.81) (**Supplementary Table S10**)

Genes (8): ST8SIA4, SUMO3, SYNE1, STARD13, ST3GAL1, SYN3, STAU2, STK38L
Column: ab-22-0432-Supplementary-Table-10.pdf-104-ST3GAL1
Caption: 2,563 selective regions identified for HZ (Fst>0.16, θπ>1.95), ZK (Fst>0.29, θπ>2.10), GY (Fst>0.14, θπ>1.81) (**Supplementary Table S10**)

Genes (7): USP53, URB1, VPS13B, USP9X, USH2A, VAC14, UTP6
Column: ab-22-0432-Supplementary-Table-10.pdf-104-UNC13C
Caption: 2,563 selective regions identified for HZ (Fst>0.16, θπ>1.95), ZK (Fst>0.29, θπ>2.10), GY (Fst>0.14, θπ>1.81) (**Supplementary Table S10**)

Genes (15): VWA8, WDR70, VPS8, WDFY4, WASL, VTA1, SKIC8, WDR7, VWF, VPS13B, VPS33A, VPS26A, VSTM5, VWCE, VWA3B
Column: ab-22-0432-Supplementary-Table-10.pdf-105-VPS13B
Caption: 2,563 selective regions identified for HZ (Fst>0.16, θπ>1.95), ZK (Fst>0.29, θπ>2.10), GY (Fst>0.14, θπ>1.81) (**Supplementary Table S10**)

Genes (6): TENM1, TIAM1, TIAM2, THSD4, TECRL, TGFBR2
Column: ab-22-0432-Supplementary-Table-10.pdf-106-TECRL
Caption: 2,563 selective regions identified for HZ (Fst>0.16, θπ>1.95), ZK (Fst>0.29, θπ>2.10), GY (Fst>0.14, θπ>1.81) (**Supplementary Table S10**)

Genes (11): YAF2, ZC4H2, XRCC4, XPA, ZDHHC14, WNT5B, ZC3H12C, ZDHHC15, XIRP1, ZC3H12B, WDR72
Column: ab-22-0432-Supplementary-Table-10.pdf-106-WDR72
Caption: 2,563 selective regions identified for HZ (Fst>0.16, θπ>1.95), ZK (Fst>0.29, θπ>2.10), GY (Fst>0.14, θπ>1.81) (**Supplementary Table S10**)

Genes (10): ZNF41, ZNF804B, ZFPM2, ZNF169, ZDHHC21, ZNF385B, ZNF618, ZNF500, ZDHHC15, ZNF703
Column: ab-22-0432-Supplementary-Table-10.pdf-107-ZDHHC15
Caption: 2,563 selective regions identified for HZ (Fst>0.16, θπ>1.95), ZK (Fst>0.29, θπ>2.10), GY (Fst>0.14, θπ>1.81) (**Supplementary Table S10**)

Genes (8): TMPRSS3, TMEM63C, TNR, TMEM42, TMEM59L, TNS4, TMTC2, TNFSF4
Column: ab-22-0432-Supplementary-Table-10.pdf-108-TMEM42
Caption: 2,563 selective regions identified for HZ (Fst>0.16, θπ>1.95), ZK (Fst>0.29, θπ>2.10), GY (Fst>0.14, θπ>1.81) (**Supplementary Table S10**)

Genes (11): TRIM9, TRAPPC11, TRIO, TSG101, TRAF6, TRIM34, TOM1L2, TRIM72, TRIM27, TNS4, TRIM71
Column: ab-22-0432-Supplementary-Table-10.pdf-109-TNS4
Caption: 2,563 selective regions identified for HZ (Fst>0.16, θπ>1.95), ZK (Fst>0.29, θπ>2.10), GY (Fst>0.14, θπ>1.81) (**Supplementary Table S10**)

Genes (6): TSG101, ULK4, UBXN10, TTLL5, TTC8, UBE2J1
Column: ab-22-0432-Supplementary-Table-10.pdf-110-TSG101
Caption: 2,563 selective regions identified for HZ (Fst>0.16, θπ>1.95), ZK (Fst>0.29, θπ>2.10), GY (Fst>0.14, θπ>1.81) (**Supplementary Table S10**)

Genes (9): USH2A, ULK4, USP53, UMODL1, UST, UTRN, USP22, USP32, UNC13C
Column: ab-22-0432-Supplementary-Table-10.pdf-111-ULK4
Caption: 2,563 selective regions identified for HZ (Fst>0.16, θπ>1.95), ZK (Fst>0.29, θπ>2.10), GY (Fst>0.14, θπ>1.81) (**Supplementary Table S10**)

Genes (8): VSTM2A, VIRMA, VCPKMT, VPS13B, VAC14, VPS33A, VIPR2, WDR11
Column: ab-22-0432-Supplementary-Table-10.pdf-112-VAC14
Caption: 2,563 selective regions identified for HZ (Fst>0.16, θπ>1.95), ZK (Fst>0.29, θπ>2.10), GY (Fst>0.14, θπ>1.81) (**Supplementary Table S10**)

Genes (12): YIPF4, WDR11, WFDC1, YAP1, ZC4H2, ZC3HAV1, ZDHHC21, WDR64, WDR76, ZC3H12C, ZBTB20, ZBTB21
Column: ab-22-0432-Supplementary-Table-10.pdf-113-WDR11
Caption: 2,563 selective regions identified for HZ (Fst>0.16, θπ>1.95), ZK (Fst>0.29, θπ>2.10), GY (Fst>0.14, θπ>1.81) (**Supplementary Table S10**)

Genes (8): ZDHHC21, ZFYVE9, ZNF140, ZFYVE28, ZFHX3, ZMIZ1, ZNF292, ZMPSTE24
Column: ab-22-0432-Supplementary-Table-10.pdf-114-ZDHHC21
Caption: 2,563 selective regions identified for HZ (Fst>0.16, θπ>1.95), ZK (Fst>0.29, θπ>2.10), GY (Fst>0.14, θπ>1.81) (**Supplementary Table S10**)

Genes (5): ZNF322, ZNF704, ZNF385B, ZNF469, ZNF292
Column: ab-22-0432-Supplementary-Table-10.pdf-115-ZNF292
Caption: 2,563 selective regions identified for HZ (Fst>0.16, θπ>1.95), ZK (Fst>0.29, θπ>2.10), GY (Fst>0.14, θπ>1.81) (**Supplementary Table S10**)

Genes (25): AKIRIN2, AGPS, ADAM22, AGPAT5, ABCC1, AGBL1, AFF2, ANGPTL4, ADAMTSL1, ANK3, ACBD6, ACAP2, ADAM19, AHCYL2, ALCAM, ABCC9, AKAP12, ABCG2, ADCY10, ADCK1, AK3, ADAMTSL3, ACSS3, AFF1, AKAP13
Column: ab-22-0432-Supplementary-Table-8.pdf-0-Unnamed_5
Caption: for BD (Fst>0.29, θπ>2.10), GY (Fst>0.19, θπ>2.40), HZ (Fst>0.20, θπ>2.35), and OL (Fst>0.21, θπ>2.33) (**Supplementary Table S8**)

Genes (18): AP2A2, ARHGAP10, ARNT, ASTN2, ANO5, AQP11, ANKRD6, ATF2, ANO4, ASIC4, APOB, ARF6, ANKS6, ARHGAP28, ARHGAP6, ANOS1, ASAP1, ANKK1
Column: ab-22-0432-Supplementary-Table-8.pdf-1-ANKDD1A
Caption: for BD (Fst>0.29, θπ>2.10), GY (Fst>0.19, θπ>2.40), HZ (Fst>0.20, θπ>2.35), and OL (Fst>0.21, θπ>2.33) (**Supplementary Table S8**)

Genes (20): CPNE4, CREB5, CWF19L2, COL26A1, CTNNA3, COMMD10, CRY2, CSRP2, CUBN, COL4A6, CRLF2, CREBRF, CRLF3, COL25A1, CRADD, CTNNA2, CPVL, CSN2, CPOX, COL3A1
Column: ab-22-0432-Supplementary-Table-8.pdf-5-COL25A1
Caption: for BD (Fst>0.29, θπ>2.10), GY (Fst>0.19, θπ>2.40), HZ (Fst>0.20, θπ>2.35), and OL (Fst>0.21, θπ>2.33) (**Supplementary Table S8**)

Genes (25): KBTBD3, KCNMB2, KCNJ12, KCNIP3, KHDRBS3, LHFPL6, KMT2A, KLF12, KCNQ1, LAMA1, KLHL5, KIZ, KIRREL3, LEPR, LEF1, LAMA2, LCORL, KIF13A, KDM6A, KIF2C, LAMB4, KIAA1549L, KCNIP4, LIMCH1, KLF6
Column: ab-22-0432-Supplementary-Table-8.pdf-12-KBTBD3
Caption: for BD (Fst>0.29, θπ>2.10), GY (Fst>0.19, θπ>2.40), HZ (Fst>0.20, θπ>2.35), and OL (Fst>0.21, θπ>2.33) (**Supplementary Table S8**)

Genes (20): MED4, MICAL3, MRPS31, MECOM, METTL4, MGST2, MFSD6, MAP4K4, MEGF11, MKLN1, MS4A18, MTM1, MROH1, MEPE, MRPL22, MARK2, MEI1, MMP16, MET, MAST2
Column: ab-22-0432-Supplementary-Table-8.pdf-17-MAP4K4
Caption: for BD (Fst>0.29, θπ>2.10), GY (Fst>0.19, θπ>2.40), HZ (Fst>0.20, θπ>2.35), and OL (Fst>0.21, θπ>2.33) (**Supplementary Table S8**)

Genes (26): MYT1L, NCKAP5, NCK1, NKAIN1, NCBP2L, NCOA1, NAV2, NKAIN2, NAALADL2, MYO1A, MYO5B, NBEA, NCOR2, NDUFB11, NBN, MYOM1, NDC80, MYL10, NBAS, NEK11, NELL2, NACC2, NHS, MUC16, NEUROD1, NCAPG
Column: ab-22-0432-Supplementary-Table-8.pdf-18-MTREX_PLPP1
Caption: for BD (Fst>0.29, θπ>2.10), GY (Fst>0.19, θπ>2.40), HZ (Fst>0.20, θπ>2.35), and OL (Fst>0.21, θπ>2.33) (**Supplementary Table S8**)

Genes (19): NOL4, NTRK3, NRXN3, NOS1, NRXN2, NRG2, OTOGL, NRXN1, NOL6, NOD1, NT5C2, NSUN3, NLK, NTM, NPY, OSBPL6, NOVA1, NLGN1, OSBPL10
Column: ab-22-0432-Supplementary-Table-8.pdf-19-NKX2-4
Caption: for BD (Fst>0.29, θπ>2.10), GY (Fst>0.19, θπ>2.40), HZ (Fst>0.20, θπ>2.35), and OL (Fst>0.21, θπ>2.33) (**Supplementary Table S8**)

Genes (25): PC, PCBP3, PECAM1, PARD3, OVOL2, PHLDB3, PAWR, PHF14, ASAP2, PALS2, PHC3, PDE9A, PARVB, PIK3C3, PCSK1, PHGDH, PDE3B, PCCA, PEX5L, PELI2, PCDH15, PI4K2B, PDE1C, PCYT1B, PBRM1
Column: ab-22-0432-Supplementary-Table-8.pdf-20-OVOL2
Caption: for BD (Fst>0.29, θπ>2.10), GY (Fst>0.19, θπ>2.40), HZ (Fst>0.20, θπ>2.35), and OL (Fst>0.21, θπ>2.33) (**Supplementary Table S8**)

Genes (16): PKD1L2, PPIL1, PLPP1, PPFIBP1, PPARGC1B, PPM1A, POC5, PLCG2, PNPLA7, PLEKHA8, PPM1B, POLK, PLOD2, PLS1, PIK3C3, PLD1
Column: ab-22-0432-Supplementary-Table-8.pdf-21-PIK3C3
Caption: for BD (Fst>0.29, θπ>2.10), GY (Fst>0.19, θπ>2.40), HZ (Fst>0.20, θπ>2.35), and OL (Fst>0.21, θπ>2.33) (**Supplementary Table S8**)

Genes (25): PRKCA, RAD54L2, RABGGTB, PROM2, PRKN, PTCH2, SAXO4, PRPH, RAD51B, PPP4R4, PPP3CA, PTPRN2, PTPN3, QRICH1, RAB6B, RAD50, RAB37, PPM1K, PPP2R2B, PSMG3, PROM1, PROSER2, PPM1B, PRKAR2A, PTPRG
Column: ab-22-0432-Supplementary-Table-8.pdf-22-PPM1B
Caption: for BD (Fst>0.29, θπ>2.10), GY (Fst>0.19, θπ>2.40), HZ (Fst>0.20, θπ>2.35), and OL (Fst>0.21, θπ>2.33) (**Supplementary Table S8**)

Genes (29): RARS1, RNF38, RHBDD2, SAP30, RARB, RASAL2, RNASEL, RFX8, RBMS3, RGS7, RTN4RL1, RRN3, SAR1B, RPAP2, RBFOX1, RELN, RECK, RYR2, RBFOX3, RNF213, SAXO1, RBM38, RBP7, RDX, RORA, RGN, RRAGD, RIMS2, SAT1
Column: ab-22-0432-Supplementary-Table-8.pdf-23-RAD54L2
Caption: for BD (Fst>0.29, θπ>2.10), GY (Fst>0.19, θπ>2.40), HZ (Fst>0.20, θπ>2.35), and OL (Fst>0.21, θπ>2.33) (**Supplementary Table S8**)

Genes (16): SCAF8, SBF2, SFXN5, SHPRH, SEPTIN10, SKAP2, SHISA9, SIK3, SDHAF4, SH2D1B, SCN4B, SH3RF3, SCN2A, SH3KBP1, SCN2B, SHANK2
Column: ab-22-0432-Supplementary-Table-8.pdf-24-SAXO1
Caption: for BD (Fst>0.29, θπ>2.10), GY (Fst>0.19, θπ>2.40), HZ (Fst>0.20, θπ>2.35), and OL (Fst>0.21, θπ>2.33) (**Supplementary Table S8**)

Genes (23): SRPK2, SOCS5, SRD5A1, STARD13, STPG2, STARD8, SPTBN1, SUSD6, SS18, SPTSSB, SRPK1, SUN5, ST3GAL1, SRRM4, STXBP3, SUGCT, SULF2, STEAP4, SOX9, SSBP2, STAT3, SPATA22, STK31
Column: ab-22-0432-Supplementary-Table-8.pdf-26-SOCS5
Caption: for BD (Fst>0.29, θπ>2.10), GY (Fst>0.19, θπ>2.40), HZ (Fst>0.20, θπ>2.35), and OL (Fst>0.21, θπ>2.33) (**Supplementary Table S8**)

Genes (30): TDRD10, TACC2, SYTL5, TEX264, TET1, TANGO6, SYT8, TCF12, TEX35, SYT1, SV2C, SUSD6, SYNPO, TCERG1, SVIL, SYT9, TANC2, TEX11, SV2B, SWAP70, TBCK, TENM4, TBC1D19, TEX44, TEX2, SYT10, SYN2, TENM1, TDRD7, TESC
Column: ab-22-0432-Supplementary-Table-8.pdf-27-SUSD6
Caption: for BD (Fst>0.29, θπ>2.10), GY (Fst>0.19, θπ>2.40), HZ (Fst>0.20, θπ>2.35), and OL (Fst>0.21, θπ>2.33) (**Supplementary Table S8**)

Genes (28): TG, TMEM178A, TMEM17, TMEM135, TMEM182, TMEFF1, TH, TMPO, TGIF1, THSD4, TNS3, TFAP2D, TNFSF4, TMTC2, THADA, TNFSF18, LYSET, TNKS, TLR5, TMED7, TMBIM6, TNFSF8, TMEM248, TMEM108, TRHDE, TMX4, TRAPPC9, TMEM196
Column: ab-22-0432-Supplementary-Table-8.pdf-28-TEX44
Caption: for BD (Fst>0.29, θπ>2.10), GY (Fst>0.19, θπ>2.40), HZ (Fst>0.20, θπ>2.35), and OL (Fst>0.21, θπ>2.33) (**Supplementary Table S8**)

Genes (29): USP10, TRPS1, TSEN2, WDHD1, UBIAD1, VSIG10L2, USP30, TSPAN5, UBAC1, UBE4B, VCPKMT, WDR20, WNT5B, UBE2E1, TRIM60, UBE2E3, UPF1, UBE2W, TSPAN17, SKIC3, UBR2, TSPAN7, WDR11, TRHDE, TUBA8, VASH2, USP4, TTC7A, UNC5C
Column: ab-22-0432-Supplementary-Table-8.pdf-29-TRHDE
Caption: for BD (Fst>0.29, θπ>2.10), GY (Fst>0.19, θπ>2.40), HZ (Fst>0.20, θπ>2.35), and OL (Fst>0.21, θπ>2.33) (**Supplementary Table S8**)

Genes (25): ZNF609, ZCWPW2, ZZEF1, ZEB1, WWC3, ZNF423, WSCD2, YAP1, XKR5, ZBTB20, XKR4, ZNF395, ZNF804A, ZXDC, ZNF585B, ZNF304, ZBTB16, ZNF793, ZDHHC17, ZNF596, ZC3H12C, ZZZ3, XRN2, XRN1, ZNF827
Column: ab-22-0432-Supplementary-Table-8.pdf-30-WNT7B
Caption: for BD (Fst>0.29, θπ>2.10), GY (Fst>0.19, θπ>2.40), HZ (Fst>0.20, θπ>2.35), and OL (Fst>0.21, θπ>2.33) (**Supplementary Table S8**)

Genes (19): ADGRD1, AFF3, AFF1, ALS2CL, ADAMTSL1, ADGRG2, AFF2, ABCB5, ACAD8, ACSS3, ADAMTS17, ADAM22, ALDH4A1, AGPAT3, AMMECR1, AKAP7, ADAM19, ABCB7, ADRB3
Column: ab-22-0432-Supplementary-Table-8.pdf-34-Unnamed_3
Caption: for BD (Fst>0.29, θπ>2.10), GY (Fst>0.19, θπ>2.40), HZ (Fst>0.20, θπ>2.35), and OL (Fst>0.21, θπ>2.33) (**Supplementary Table S8**)

Genes (20): ADARB2, ACKR1, ALK, ACSS3, ALCAM, ABCB5, ADCYAP1, AFF2, ABCC1, ADAMTSL1, AGBL1, ABCC12, ALPK1, ADH1C, AKIRIN2, ABCA12, AGPS, ADAM22, ACAD8, ADGRB3
Column: ab-22-0432-Supplementary-Table-8.pdf-34-Unnamed_10
Caption: for BD (Fst>0.29, θπ>2.10), GY (Fst>0.19, θπ>2.40), HZ (Fst>0.20, θπ>2.35), and OL (Fst>0.21, θπ>2.33) (**Supplementary Table S8**)

Genes (27): ARPC1A, ATP11C, ARMH4, ARID2, ATP7A, ARFIP1, AP1G1, ANKRD29, ATP6V1H, ARHGAP6, ANKRD31, ARHGEF5, AQP11, ANO6, ASAH1, ARFGEF1, BMAL2, AUH, ANO2, ART4, ANKRD33B, ARHGAP20, ARHGAP44, ASTN1, ATP10B, ANKRD44, ATF1
Column: ab-22-0432-Supplementary-Table-8.pdf-35-AMOT
Caption: for BD (Fst>0.29, θπ>2.10), GY (Fst>0.19, θπ>2.40), HZ (Fst>0.20, θπ>2.35), and OL (Fst>0.21, θπ>2.33) (**Supplementary Table S8**)

Genes (27): CHCHD3, CEP350, CAMK2D, CCAR1, CCDC88A, CDKL2, ZNG1A, CASK, CLCF1, CLDN8, CBFA2T3, CLIP2, CCSER1, CENPN, CDH13, CAP2, CERT1, CADM3, CCL26, CALD1, CLEC2D, CASZ1, CLEC16A, CDO1, CCDC160, CCDC57, CAMKMT
Column: ab-22-0432-Supplementary-Table-8.pdf-37-CACNA1I
Caption: for BD (Fst>0.29, θπ>2.10), GY (Fst>0.19, θπ>2.40), HZ (Fst>0.20, θπ>2.35), and OL (Fst>0.21, θπ>2.33) (**Supplementary Table S8**)

Paper: PMC10330983 (part 5 of 6)
